Source: Rummagene, which extracts columns of genes from supplementary tables. Genes are given as human symbols even where the study used another organism, and not in the table's order.

Genes (533): AADACL3, ABCA12, ABCA4, ABCC8, ABI3BP, ABLIM1, ACSBG1, ACSL6, ADAMTS15, ADAMTS16, ADAMTS18, ADAMTS5, ADGRA1, ADGRD2, ADGRF4, ADGRL2, ADGRV1, ADTRP, AFDN, AIF1L, ALDH3B2, ALPL, ANKFN1, APLP1, APOB, ARHGAP32, ARHGAP40, ARHGEF16, ASAP3, ASPHD1, ATG9B, ATP12A, ATP6V0A4, B3GALT5, B4GALNT2, BARHL2, BARX2, BMP3, BPIFC, BTBD17, C11orf87, C12orf56, C1orf116, C1orf94, C5orf46, C6orf141, CA6, CACNA1A, CADM2, CALML3, CALML5, CAMK2B, CAPN8, CARD18, CASP14, CCBE1, CCDC80, CCL22, CCL28, CD177, CD1C, CD1E, CDH7, CDK15, CDKN1C, CEMIP2, CEP85, CERS3, CFAP107, CFD, CGNL1, CHI3L1, CLCA2, CLDN1, CLIC5, CLMP, CLVS2, CNTF, CNTN1, CNTN5, COL11A1, COL16A1, COL17A1, COL21A1, CORO6, CPA3, CPA4, CRABP1, CRCT1, CRHBP, CRYBG2, CST6, CTSG, CTSV, CWH43, CYP24A1, CYP4B1, CYP4F12, CYP4F22, CYP4F8, DACT1, DAPK2, DAPL1, DCD, DCLK1, DCT, DCX, DGAT2, DGAT2L6, DHRS9, DIRAS2, DIRAS3, DKK2, DLGAP1, DLX3, DNAI3, DOCK3, DPT, DRP2, DSC1, DSC3, DSEL, DSG1, DSG2, DSG3, DSG4, DSPP, ECEL1, EDN3, EDNRB, EFNA2, EGFR, EHF, ELOVL3, EMX2, EVPL, EYA4, FABP4, FABP7, FABP9, FAIM2, FAM167A, FCRLB, FERMT1, FETUB, FGF4, FGFBP1, FGFBP2, FGFR2, FILIP1, FLG, FLG2, FLRT2, FNDC1, FOLH1, FOXN1, FOXP2, FRMD8, FRMPD1, FSTL5, FXYD6, GABRA4, GAL, GAS1, GATA3, GATM, GGT6, GJA1, GJB1, GJB2, GJB6, GLRA3, GOLGA8F, GOLGA8G, GPNMB, GPR155, GPR158, GPR27, GPT2, GRAMD1B, GRHL1, GRHL2, GRIA1, GRIA2, GRIK2, GRK7, GRM3, GSDMA, GSTM5, HBA2, HBB, HEPHL1, HEYL, HOPX, HOXC10, HOXC13, HOXC4, HOXC5, HOXC6, HOXC8, HOXC9, HPGD, HS3ST6, HS6ST2, IER3, IGF2, IGF2BP3, IL11, IL16, IL17B, IL1A, IL1R2, IL20RA, IL2RA, INAVA, IQANK1, IRF6, IRX2, IRX3, IRX4, IRX5, IRX6, ITIH3, ITM2C, IVL, KBTBD12, KCNA1, KCNF1, KCNK12, KCP, KIAA1217, KIF19, KIT, KITLG, KLF5, KLHDC8A, KLK10, KLK11, KLK13, KLK5, KLK7, KPRP, KRT1, KRT10, KRT14, KRT15, KRT16, KRT17, KRT19, KRT2, KRT23, KRT25, KRT26, KRT27, KRT28, KRT31, KRT32, KRT33A, KRT33B, KRT34, KRT35, KRT36, KRT37, KRT38, KRT4, KRT5, KRT6A, KRT6B, KRT6C, KRT71, KRT72, KRT73, KRT74, KRT75, KRT77, KRT79, KRT80, KRT81, KRT82, KRT83, KRT85, KRT86, KRTAP1-1, KRTAP1-3, KRTAP1-5, KRTAP11-1, KRTAP16-1, KRTAP17-1, KRTAP2-1, KRTAP2-2, KRTAP2-3, KRTAP2-4, KRTAP24-1, KRTAP26-1, KRTAP3-1, KRTAP3-2, KRTAP3-3, KRTAP4-1, KRTAP4-11, KRTAP4-12, KRTAP4-2, KRTAP4-4, KRTAP4-5, KRTAP4-6, KRTAP4-7, KRTAP4-8, KRTAP4-9, KRTAP5-4, KRTAP9-3, KRTAP9-4, KRTAP9-9, KRTDAP, LAMA1, LAMC2, LCE1A, LCE1B, LCE1C, LCE1F, LCE2C, LCE6A, LCN2, LGR4, LGR5, LIMCH1, LIPG, LIPK, LONRF2, LPAR4, LPL, LRAT, LRATD1, LRRC15, LSAMP, LYPD3, LYPD6B, MAB21L4, MAL2, MAOB, MAP7, MAPK8IP1, MASP1, MEIS2, MEOX1, MFAP4, MFAP5, MLIP, MMP27, MOGAT2, MPZ, MPZL3, MRGPRX2, MS4A2, MT4, MUC12, MUC15, MUCL1, MYB, MYH7, MYO16, NCCRP1, NCMAP, NDNF, NEBL, NECTIN4, NELL1, NFASC, NHSL3, NKAIN4, NPAS2, NPR3, NPY1R, NPY5R, NRP2, NTN4, NTRK3, OLFM3, OLFM4, OVOL1, OXTR, PCDH8, PDE10A, PDE7B, PDZRN3, PDZRN4, PERP, PGLYRP3, PGLYRP4, PGM5, PI15, PI16, PIK3C2G, PKDCC, PKHD1, PKHD1L1, PKP1, PKP3, PLA2G2F, PLA2G4D, PLA2G4E, PLXNA4, PNLIPRP3, PNPLA1, PNPLA3, PNPLA5, POF1B, POU2F3, PPARG, PPP1R1B, PPP2R2C, PRDM8, PRKG2, PRLR, PRND, PRR9, PRRX1, PRSS12, PRSS22, PRUNE2, PRX, PTCH1, PTGER3, PTPRT, RAB25, RAB3B, RAMP1, RAP1GAP, RAPGEF5, RASL12, RASSF9, RBP4, RGS22, RGS9, RORC, RPS6KA6, S100A14, S100A7A, SACK1A, SACK1B, SBSN, SCEL, SCGB2A2, SCNN1A, SDC1, SDR16C5, SDR9C7, SEC14L5, SEL1L3, SERPINA12, SERPINB13, SERPINB2, SERPINB5, SERPINE2, SEZ6L2, SFN, SGCZ, SH3RF2, SHISA2, SHISA7, SIM1, SLC15A1, SLC16A9, SLC1A6, SLC1A7, SLC22A3, SLC24A2, SLC28A3, SLC51B, SLC5A1, SLC6A11, SLC6A2, SLCO4C1, SLPI, SMCO3, SNCAIP, SOX9, SPINK5, SPNS2, SPRR1A, SPRR1B, SPRR2D, SPRR2E, SPRR2G, SPRR4, SPTSSB, SRY, SUSD4, SV2A, SV2C, TACR3, TAL1, TCHH, TENM2, TFAP2B, TGM3, TGM5, THSD4, TLL1, TMEM215, TMEM40, TMEM45A, TMPRSS4, TMT1B, TNFRSF13C, TNFRSF17, TNFRSF21, TNFSF18, TNNT2, TP63, TPSAB1, TRDN, TRIM29, TRPM1, TSC22D1, TSPAN13, TSPAN8, TTC9, TTLL9, UGT3A2, UNC93A, VAT1L, VLDLR, VTCN1, VWDE, WARS1, WDR72, WNT2, WWC1, XG, XIRP2, XPNPEP2, ZIC1, ZIC4, ZNF365
Column: ACN3-8-1508-s002.xlsx-Suppl_table_5_Gene_RNASeq_2-Unnamed_1
Caption: sets. Patient pain features, tumor histopathology, and location are described for each sample (Table **S1**)  Data S1. RNASeq Supplementary tables 1–6_An Cl Tr Neurol  Click here for additional data file

Paper: PMC8283170
